Paper: PMC12022051 (part 2 of 3)
Gene lists read by software from the paper's tables and supplementary files (Rummagene). Names were converted to human gene symbols, whatever the organism studied; row order is not kept.

Column: 41389_2025_557_MOESM5_ESM.xlsx-Up_1_25fold_p_0_05-Table_S4_Gene_expression_changes_after_genetic_silencing_of_KAT2A_in_IMR32_cells_for_48_h
Genes (1259): DELE1, ARHGDIB, RAB31, DUSP4, ARHGEF28, EFR3B, SVBP, SERINC5, ATP1A3, CPEB2, SYT9, FAM163A, BATF3, SHROOM2, PTGES3L-AARSD1, ACOX3, AHI1, FAT1, PAPSS2, CHST15, SLC22A17, ZBTB46, UHMK1, FAM169A, RIMS3, TENM2, ATOSA, CDKN1A, NYNRIN, ABAT, NQO1, PROSER2, CCDC90B, SLC4A8, RFESD, SMKR1, RPS6KA1, PXMP4, TMC7, HARBI1, RPS27L, GATD3, FZD5, SCN3A, SORBS2, DDR1, LMLN, ENO3, EHD1, CLSTN2, ZNF488, IGFBP4, CCBE1, CNIH2, SLITRK3, MAPK10, ZNF33B, TMEM120B, KLHL36, SLC41A2, INPP1, BCDIN3D, MED29, LDB3, ATP13A2, ITGB3, FAM86B1, MDM2, SYNGR4, CTNNA2, DENND2C, PCDH19, MED26, PRIMA1, FRMPD3, CXXC5, SHD, AP1S1, CEMIP, GRAMD1B, STARD13, MAN2A2, GJD2, SNPH, AFG1L, LRP1, ACYP2, ARID3A, TOLLIP, ARHGAP29, KRABD5, NCOA1, IGF2, SULF2, PRR36, TMEM150C, SESN3, TUNAR, MARVELD1, ULBP2, CACNA2D2, SLC16A6, AKAP6, GALNT12, STEAP3, DRC8, KAZN, CYB5R1, RXRG, ATP2B2, CTSO, KIFBP, DTWD2, NEBL, OLFML3, SPRY4, OCRL, CRHR1, KCNA4, PIK3AP1, JUP, YPEL3, MUC19, NEFL, DGKG, STS, VSTM2B, ARHGAP18, CABYR, HERC3, PLCXD2, SELENBP1, MGLL, OPRD1, APBB1, NFASC, ARL4D, CCDC171, USP2, MKNK1, EMID1, TIPE1, KAT2B, ADD3, SMIM20, TMEM182, MFGE8, B4GAT1, PLPP4, ETV4, TTBK1, CELF2, SLIT3, SEMA4G, GCOM1, GPR83, GMPR, CHRNA5, KLLN, RFX5, TMUB2, FAM120C, TMEM14A, NACC2, TMEM116, CAMK1, MAMDC2, HHAT, MIGA1, TMEM250, MINAR1, C2orf72, SPOCK2, RGS5, HTRA1, GNAZ, LRRTM2, ENTPD5, KLHL3, FAM163B, FOXO1, DHRS2, ADCY7, DISC1, PDSS2, GSTM4, SRGAP3, GALNS, CST3, JAG1, NSG1, DOC2B, FAM81A, PRELID2, C4orf50, DDC, KLRG1, GAS6, DPF3, DNM3, GCHFR, ABHD5, TCN2, TSLP, SYNDIG1, DNAJB2, ZNF517, LMNA, ZMAT3, ADGRG6, DHRS12, ABHD14B, TMBIM4, FBN1, SFXN3, TDRKH, BTG2, L1CAM, NMRK1, HIVEP3, RHOC, PLK2, BMF, MARK4, DRC3, SPATA20, LHX4, KIAA1671, EML2, MCHR1, TNFRSF1A, GLRX, SMPD1, SESN2, SIRPA, UBE2H, QPRT, RASA3, IL11RA, PHPT1, NEDD4, GRM2, PCDHA8, PTPRM, CPNE4, DCXR, PCYOX1, SHC4, ZNF396, APOLD1, MAGI2, NAGS, SVOP, BAX, DRAP1, NDRG4, BDKRB2, TVP23C-CDRT4, ARFGEF3, CISD3, FAAP20, FBXL17, CHCHD7, AIF1L, LINC02210-CRHR1, LMCD1, CPVL, OTUD7A, CLCN4, GRHPR, FXYD6, PEDS1, ADAMTS4, DIRAS3, STRADB, CACNA1D, C14orf132, VSTM4, RRM2B, TNFRSF10B, PTGFR, CYFIP2, PDZRN3, HTR3A, PLXNA2, CREG1, ADGRG1, STUM, CPT2, NOTCH1, CLXN, TMEM117, SCN5A, TMEM151B, PMEL, GRIK5, EEF1A2, SCIN, CIB2, LBH, SEPTIN4, GAA, CDKL2, BMERB1, UNC5B, GALNT15, TTLL3, FZD7, FBN2, MEAK7, COX20, MAN1C1, CRTC1, OPTN, DACT3, HSPBP1, DLX4, MAST4, RETREG1, DAP, CTNND2, IRAK4, NPC2, EAF2, HS6ST2, STARD5, EFNB2, UBR1, ADGRA2, RARB, PARD3B, ATG10, VPS28, TMEM106C, TMEM38A, GNS, MACROD2, PDE6D, FAM227B, NECTIN1, MDK, LYST, NTPCR, SLC30A1, WNT5A, CDK2AP2, RASSF4, BTD, DEPTOR, IGIP, MYT1, DPP6, PLXNA4, FERMT1, GPC3, SGSH, SCAMP2, TNS1, PHLDA3, STX1A, NIPAL3, NAALAD2, RPL15, COL6A1, PLCD3, TIGD6, FRK, TLCD4-RWDD3, PRUNE2, SPATA18, DCP1B, PHACTR1, ANK1, TESMIN, P4HA2, RHPN2, JDP2, DMAC2L, PARP8, FRRS1L, EPHB2, NTRK3, HOMEZ, PDZD2, SLCO3A1, AHNAK, PDGFRB, YPEL1, ALDOC, MYO1D, SHC1, HINT2, MRPL49, PAK4, HMGCL, RGS16, PTPRN2, NDRG1, ZCCHC12, COL6A6, SYT13, ADAM12, EFHD1, ASAH2, CAPN5, SRCIN1, TMOD1, TMEM273, TP53I3, BBS2, RIN2, SPA17, RELN, ZNF429, PTPN3, MATN2, MEST, KLHL14, FGF19, DUSP3, TMEM81, SYNPO, IL13RA1, MYORG, LRRC10B, C9orf85, FMN1, FRMD3, CHN2, SIM2, INHBA, TSPAN17, ABCD2, RAP2B, FAS, CYGB, AQP3, CRPPA, TMEM179, SLC7A11, ANXA4, C3orf18, CDK18, CDH10, EFCAB10, TSPAN2, TMEM8B, PNPLA8, SPSB4, RGMA, LIMS4, DBX2, VAT1L, CCM2L, UBL3, NPPA, THBS4, EML6, TSPAN9, PCBP3, TP53INP2, ELMO2, RAB6B, PRKAB1, SLC24A1, NCAN, PDE9A, DTX3L, DDB2, UNC5C, ELAPOR2, PGF, PTGES3L, CMBL, TMEM254, MPPE1, GALNT14, MRPL53, SPATA7, CHRM1, BNC2, IL10RB, TANGO2, SDK2, CRABP1, GRK5, NRIP3, CLIP3, NSF, INKA2, COBLL1, EFR3A, TEP1, ANO4, OSTF1, JAZF1, STIM1, SNAP91, SESN1, MSX2, CALCOCO1, LPCAT2, SCUBE1, LFNG, CRABP2, VCL, MEGF11, ASCC3, AMIGO1, CTNNBIP1, CXCL12, UBASH3B, CHRNA1, KLHDC8A, TSC22D3, ZFYVE19, ELFN1, CFAP61, CYTH3, HSD17B6, LTBP2, UNC5A, NIPAL2, PLXNB2, CCDC3, XRN1, CDIP1, MCAM, SHLD1, FAM161B, HSPA12A, OR7D2, CPPED1, PRICKLE2, NKD1, ARHGAP26, SERP2, WNT5B, OCA2, AEN, SOX7, SNED1, ACE, PLEKHA2, ARHGEF3, INSR, STAC2, GPR37, CPNE1, FAM13C, CELF3, ITGA2, FIG4, SCD5, NFATC1, LRP10, DRAM1, CSRNP1, PAFAH2, INO80C, NRXN1, TOB1, CPE, CHURC1, NUTM2D, EPHX2, AP5B1, HR, RASL11A, FBXW7, XPC, NPTXR, SLC43A2, B3GNT9, RPS19, CACNA1C, SLC6A2, PLEKHG1, RAB3IP, SNX10, IKBIP, IFI27L2, RND2, ADCYAP1R1, RIMKLA, B3GLCT, TGFA, ARAP1, CROT, DGCR6L, CREB3L4, PNMA8A, RAB3B, PPM1M, ADI1, CDKL1, ABHD14A, KCNB1, GRM1, NAV1, DHRS4L2, GABBR2, WFIKKN2, PPP2R5B, SLC12A6, SNN, ZNF563, THRB, C6orf89, GRINA, SPACA9, ABTB3, DLX3, TSPAN15, ERMP1, VASH1, KLHDC8B, CDON, NISCH, HS3ST4, CDKN1C, CNTN2, COQ10B, LRRC3, GABRG2, TRAPPC9, FAM228B, STARD10, SORL1, FCGRT, MRPL40, TTYH3, TAFA2, DKK3, GPR162, ULBP3, NUDT6, SIDT2, MMP2, FAM222A, ZCCHC24, CAMK2N1, PRKN, RAB11FIP4, CASZ1, RSPH3, FBXL16, CLSTN3, FMO5, KCNC3, CDH6, PRCD, ATP2B4, KCNJ12, ZSWIM5, FAM229B, TMEM169, SELENON, SNAI2, NPR2, RDM1, TRIAP1, PPM1D, PXDN, CD163L1, ASS1, CCDC134, IQCH, DAG1, KSR1, LRRN3, TSPAN18, LZTS3, RAB27B, IRF2BPL, LIPT2, CSKMT, TRIM4, MYCL, ITGA9, DRGX, CBFA2T3, IFFO2, ATOSB, NOL4L, ERMAP, NANOS1, RBFOX3, MAPK4, TM7SF3, STX5, LAMC1, MAPRE3, C4orf33, DRAXIN, ISLR2, SIAE, EPM2A, PBXIP1, TMEM143, RAVER1, TTYH2, TP53INP1, ALDH5A1, SH3BGRL3, PLD5, KCTD7, TMEFF2, AMACR, ZNF641, CNGB1, AK9, ZNF423, SCN2A, CYP4V2, EYS, OSTM1, GFPT2, CHRNA3, NIPAL1, SDR39U1, C5, FRMD5, ARSD, TGFB3, SCHIP1, TIGAR, WWC3, GRM4, TCP11L2, STK10, CELSR2, RGS8, COL1A1, TNR, MOB3C, KIF1C, FSTL4, CYP2U1, NAP1L5, ADCY5, KCNS2, KIAA0513, KCNK6, MICU2, HCN4, LRRC8D, GOLGA7B, ZNF792, KCNH2, HAGH, TBX2, PLXNA1, PCK2, ECE1, FAIM2, PAN2, DENND5B, ADAMTS3, CRELD1, AQP11, TSPAN11, SH3PXD2B, NT5DC1, B3GALT1, SYNE3, ADAMTS2, FAM114A1, SLC17A7, ELAC1, UBE2QL1, ACAD11, LYSMD3, SH3RF3, ASIC4, MAP2K6, FAM43A, PLEKHA6, TMEM185A, NHERF1, PRPH, DHRS4, PRPH2, RHBDL3, SRSF8, CD9, MAN1B1, IQSEC3, TMEM63C, C11orf96, EDA2R, CXXC4, RIGI, STOX1, BBS12, NKAIN4, EHHADH, POLH, GM2A, ETV5, ALK, PPM1H, INPP5D, H2AC25, SYNGR1, STN1, PREX1, UQCR10, TENM4, ZBTB7C, DRG2, FAM47E, PLOD1, ADAMTS14, TBX4, PIGP, HEYL, H2AC6, MYO18A, DDIT4, RBM24, EGFR, WASHC3, CCNG1, GRIK3, TMX4, KCNK3, ACVR1, SDC1, NEDD9, SEZ6, METTL23, SAMD11, GSG1L, MRS2, TPM1, DCAKD, ZC3H6, IL17RA, CDK14, PAK3, AMZ2, RORA, MMP15, ADCY6, MEGF8, BLOC1S2, IER5, METAP1D, IQSEC1, UQCC3, BRMS1L, HIF3A, ACBD7, CACNG5, PTPRR, CHTF8, HMOX1, TMTC1, FNDC5, TGFB2, ROR2, ADRA2C, RAB11FIP1, XYLT1, LOXL4, CADM1, OGDHL, MXD4, SOX9, GPLD1, MVB12A, ALDH1A3, TMEM51, ID4, APOL2, ASIC1, ADARB1, DEPDC1, HSBP1L1, SLC24A3, CABP7, BAK1, ACSL6, CD8A, RPS6KL1, LHFPL4, PDE4D, FAM167A, SIAH3, TRANK1, LDAF1, SYT11, S100A6, MPZ, REEP1, MYRF, CCNDBP1, TMT1A, INHBE, C15orf62, FGF11, S1PR3, CFAP300, ZNF75D, COTL1, TMCC3, TOM1L2, DUSP6, MAOA, ANKRD33B, PAK5, RCBTB2, FLOT2, GATA2, CUL9, SLC26A11, SULT1C4, RET, LGI2, KRCC1, DUSP26, ZFYVE1, TMEM18, HS6ST1, CYP26B1, RBPMS2, PPP2R2C, CPM, SMIM14, MYO5A, DSTYK, MAP6, LDLRAD4, CYRIA, SLC48A1, RAB39B, YPEL5, NR4A3, GUF1, SLC6A17, BMAL1, ARHGEF17, ITSN2, HBEGF, E2F7, EDNRA, LAMA4, C1QL4, PTRHD1, MMP11, FBXO22, SLC25A45, CABLES2, CHST8, HTR6, SYPL1, UCP2, ACSF2, MYZAP, STRA6, AKR1C2, POU2F2, LPP, TMEM119, INSYN1, PLCL1, NOPCHAP1, CDHR1, DENND2A, PCBP4, ARHGAP44, AHNAK2, PFKFB2, RASGRF2, FBLN2, COL14A1, SYNJ2, GALNT17, TNFAIP8, ADAMTS8, TCTA, PGPEP1, ARSG, LACC1, LYPLA2, RETSAT, MIMS2, COQ10A, RALGPS1, SLC35A5, AFF4, SPATA31H1, GCC2, SEC14L2, KIRREL2, ELMO1, APBB3, ETFB, ATP2A3, PODXL, GPR137C, LRRC2, CPEB3, EDNRB, DMTN, SFMBT1, HS1BP3, FRMPD1, SMOC2, MYO6, SLC30A10, MAPT, RGS3, CELF6, STX17, TRIM2, ERCC6, SERPINF1, KCNMA1, CNGA3, SUOX, TRIM69, ZNF385A, FKRP, EPHB3, TTPAL, PPP1R17, CCND3, TMC6, SMOC1, GTF2IRD2, JCAD, WNT11, COL6A2, RWDD2A, AK7, ZDHHC22, TMEM87A, DISP1, HEATR5A, KANK4, TMEM59L, LRRN2, CHL1, LRFN1, AHRR, THAP2, HFM1, SENP8, ATCAY, FSTL5, BAIAP2, ORAI2, MGAT4A, PXDC1, PCDHGB7, PARP9, CDK9, ATP8A2, SPRED3, SVEP1, ZDHHC24, CHPT1, ATP1B2, PLPPR2, TRIM68, TPMT, ANKRD7, ITGA6, ZSWIM8, F8, BTN3A2, PENK, MAPKBP1, GALNT10, OSMR, MFAP4, KCTD21, H2AC11, STON2, SERPING1, SMTNL2, ABHD15, HMGCLL1, P2RX3, ARHGEF10L, PCDHGA4, SYT17, KATNAL2, PLEKHH1, FAM174B, NICN1, KCNC4, CORO2A, RAB36, ZNF365, RUSC2, PID1, ETFRF1, ALPK2, B3GAT2, SCUBE3, CARMIL1, CCNA1, KITLG, AGA, ASB13, IFI6, LRRC55, MAD2L2, S100PBP, PKNOX2, TTC9, PRXL2B, GABRG3, ST3GAL3, SH3BGR, CNN2, DEMA1, DUS4L-BCAP29, DOK4, CEP19, SPEF2, GNB5, MOCS1, CCM2, ATP2B3, GGCX, EPHA2, SUSD6, TMCC2, SPOCK1, KCNK9, IL1RAP, TRIL, MTHFR, RHOU, TMEM132A, PLCH2, RUNDC3A, KRABD2, SLC24A2, PPIC, CRYL1, HSPA4L, RGS9, PCYOX1L, SYTL3, SLC44A3, ASTN2, DNER, PIEZO1, APLF, NDUFA7, SEMA3G, GTF2IRD2B, ATPAF2, PTPRU, CARF, PIK3R2, ID1, LOXL1, BTN3A1, MBD5, ARRB1, RPH3A, POLR3GL, PMEPA1, P2RX7, NRBP2, ITGA3, ZNF540, RFTN1, AIG1, APH1B, FGGY, KLHL32, H1-0, TMEM44, THSD7A, RNF144B, COL19A1, CDKL3, CHST14, MAFB, MYOG, P3H4, ENPP2, GRIN3A, H2BC5, DIP2C, PTPRF, CD101, FDXR, CD302, PTP4A3, GXYLT1, GPX1, CRAT, H4C15, ARFGAP3, MN1, JAKMIP3, NHSL3, LRRC23, DLK1, BTBD9, PCDHB13, ZDHHC4, SEZ6L2, CLTCL1, SLC2A11, NEURL1B, SLC2A12, TIMP3, COL5A1, SLIT1, KIAA1614, SYTL2, CERKL, FLNC, TECPR2, CTSL, SHISA7, IL11, ELL2, NDUFS8, LONRF2, ETV1, GPX3, CFLAR, KCNB2, HYKK, MMD2, ITM2C, ARHGEF25, ZMAT4, HLA-A, ACTA2, PROCR, MDGA1, SAMD12, COG6, WDR31, SHROOM3, RALB, HNMT, GPR153, RAB3D, SLC66A3, SGIP1, RGPD8, CNR1, FYCO1, GSTM2, SHTN1, TNRC6C, ADCY1

Column: 41389_2025_557_MOESM6_ESM.xlsx-Down_1_25fold_p_0_05-Table_S5_Gene_expression_changes_after_GSK983_treatment_of_IMR32_cells_for_24_h
Genes (1209): ARHGDIA, CXCL12, IDH2, IQGAP3, NKAIN4, PRAG1, WDR46, SLC25A5, SNRPE, KIF4A, PHLDB2, RECQL4, ACD, HNRNPA2B1, TCP1, BORA, TFAM, RRP9, SNRPA1, PFKP, GAPDH, RASL11B, STAT5B, NEMP1, RRP1, TNFRSF12A, KLF15, CDK2AP1, ARHGEF26, HMGB3, HNRNPU, INSIG1, IGFBP5, GINS2, ZIK1, CDCA8, AUNIP, CCDC85B, SLC1A3, DNMT1, GNL3, BTG3, PUM3, VRK1, TWIST1, NOP14, SPDL1, UCN, MMS22L, EEF1B2, MTBP, TWNK, LRR1, PDCD5, ATF3, LPCAT1, NCAPH, HINT1, FABP5, RRP1B, MXRA5, STIL, IVNS1ABP, H3-5, NGDN, NSD2, PSMA7, FH, ZEB2, C9orf40, TGIF1, PRDM1, ATAD5, TXNRD1, KLF16, ZNF682, DTL, NOP56, POLE3, SNAI2, MARCKS, EXOSC3, KCNS3, LUC7L, RPL22L1, CENPK, HAUS1, LPAR3, RABL3, LMNB1, SLC3A2, SLC9B1, TEDC1, CKB, ZNF503, GNB3, MRPL17, KCNK10, CENPQ, TMEM271, MEX3B, PDP1, BARD1, HSPA9, NFYB, VGF, PDZRN4, CENPH, DEK, NHP2, TOPBP1, RCC1, ARPIN, SLC38A2, HNRNPA0, S1PR3, BAG1, NOL6, ZNF804A, NUDC, SLC38A1, NHLH1, LYPD1, POLD1, TMA16, PKMYT1, RFC5, EXOSC9, JUND, ANP32E, PHF13, SKA1, TRIB1, POC1B-GALNT4, RND3, L3MBTL3, HSP90AA1, NFKBIB, GABRA5, MCM3, CENPA, CCDC77, RAN, HUNK, PUS7, XRCC5, TMSB4X, CDK2, VWCE, DUT, TIMM21, NDUFS5, EDA2R, NET1, BAX, ING2, WDR43, CKMT1B, BDH1, CDT1, PTCHD4, GLUL, ILF3, GPM6B, CSRP2, GLS, PA2G4, ZNF730, CHURC1-FNTB, RAD51, MAGOH, TELO2, HAUS7, UHRF1, ABHD6, GJC1, MCMBP, RFC3, SGO1, FUBP1, MTHFD2, EXOSC8, ZNF519, UBALD2, MTFR2, SRSF9, DSN1, TUBB4B, BUB1B, ZIC2, COMMD4, NPM1, IER5, DDX39A, FLRT2, PAM16, MGME1, SMAD3, KIF5C, TOE1, CTU2, ARPC5L, TLE1, HMGB2, CDK1, SINHCAF, MYB, CDYL, DPH2, EIF5AL1, POLE2, BRD2, FUS, PKNOX1, RAP2B, MYBBP1A, FDPS, SERPINF1, RAD18, CEBPD, CCNE1, SUMO1, PARPBP, CYYR1, GINS1, LMNB2, CKS2, DHCR24, ADRM1, HES6, POLQ, MAD2L1, CNBP, HMGB1, ARHGAP11B, PLAUR, TCF3, RPUSD1, GPN3, KIF15, XRCC3, HROB, SIVA1, PRPS2, H1-10, CTNNAL1, EIF2S2, RMI1, HSPA1B, KTI12, EEF1AKMT4, DPYSL4, RAB39A, NUCKS1, NDNF, SAE1, ENDOG, EBNA1BP2, SIX3, TUBB, ENOPH1, HYLS1, MYBL2, LRP1B, MTHFD1, TTF1, PFAS, NAA10, APEX2, PCBP1, TTK, TFB2M, FBL, MZT1, EIF5, PABPN1, DAXX, SNRPF, ARL6IP6, CBS, TERT, GPRASP2, GINS4, SERBP1, CLN6, KIAA0408, JAKMIP1, NUP62, LRRTM1, PCNA, YBX3, TCF15, E2F3, FGFR2, BAMBI, SPATS2L, PTGES3, ITPRIPL1, ZNF695, LUC7L2, FAM156A, SF3B6, RCC2, ADAMTS1, PPIF, LBH, ADAMTS9, NME1-NME2, MACROH2A2, FANCI, PAX5, EZH2, TCEAL7, INSM1, CAVIN4, CEP152, GAS1, COQ2, FSTL4, TRIM65, MRTO4, PDSS1, ARF6, ODC1, HSPH1, TRIM8, NDUFAF8, FBRSL1, MROH8, DDIAS, KLF4, ILKAP, KDM8, GRB10, MAZ, AEN, THOP1, PTMA, COLEC12, HADH, NOLC1, CDR2, MKI67, C1QBP, NCAPD3, WDR76, CKAP2L, FIRRM, DHX15, PRDX6, ASNS, FANCB, ZNF724, LY6G5B, CENPX, ZIC3, CXCR4, MTERF3, MAT2B, SIX5, ID2, PSMB2, ARMCX2, PTTG1, RNASEH2A, FANCA, HRAS, GGCT, TMSB10, DTYMK, SCD, CORO1C, ZNF530, TUBB6, NOP16, TEX19, PBX3, CKS1B, DDN, DLX5, CENPM, CENPV, H2AC20, PNN, ATAD3A, TUBB3, MBD3, SLBP, TOMM40, TIMM13, HAUS8, DYNLL2, SRSF7, UBE2B, PRR22, KPNA3, FKBP5, E2F8, INCENP, LRRC59, CCKAR, CHD1, TOP3A, SRSF1, TEX10, SIX2, MRM2, CCDC86, RMI2, WEE1, MCM10, TRIM28, KLF6, NKAIN3, FANCD2, H3-3A, MIF, IQCJ-SCHIP1, PGAM1, ELOF1, C6orf62, EFHD2, BAZ1A, LBR, HASPIN, CHTF18, RBM14, E2F2, POLA2, SACK1D, PUSL1, MCM2, GMPS, DUS3L, PRIM2, SNRNP70, HSPA8, RPL39L, TLNRD1, ATAD2, PLK2, PNP, ZNF66, TRPC3, NPTX1, CAD, NUDT10, CHST2, MAP7D2, CBX6, CCNB2, MARCKSL1, MIS12, SLC2A1, PCDH8, TFDP1, MCM6, DKC1, DDB2, NXT1, TUBA1A, NNAT, WDR62, PGRMC1, SRSF3, PLK4, CCNF, NDC80, CEBPG, ZNF738, HSP90AB1, TOB2, PRDM8, TMED1, MAT2A, TIMM23, CENPL, IMP4, NAPRT, PPID, VASH1, RBL1, PHF21B, ERCC6L, SRSF10, ANP32A, UBE2C, PLEKHH2, CPSF4, RBBP7, AATF, RPS29, TICRR, MRPL12, TNFRSF10B, ZFP36L1, C5orf34, PSMG1, NME4, SNRPB, KIF20B, XPOT, SKA3, CHORDC1, ENOSF1, GTSE1, NUDT11, CCNB1IP1, DHFR, LIN7A, CDC20, BRIX1, CDR2L, KCTD12, KIF11, FANCG, SHMT2, KIF18A, PAK1IP1, CDC6, HK2, HPRT1, GTF3C4, ZBTB2, HNRNPL, SLC38A5, DDX21, PMAIP1, CD24, UTP18, RFLNB, PPM1G, KIF22, CYCS, NOP58, HNRNPCL1, PLEKHO1, DBF4B, NUP155, IFRD1, KLHL25, FIGNL1, FADS2, PDLIM1, JPH1, SLC25A10, C11orf24, JUN, MCM8, EDARADD, SIPA1L2, CBX1, KHSRP, HSPA14, PSMC3IP, NETO2, HAND1, NDOR1, ACAT2, COPS3, HNRNPDL, ZNF367, GINS3, OIP5, MAPK7, PLSCR5, POLA1, SUV39H2, CDCA7, NIF3L1, LIG1, HJURP, PPP2R2A, DAZAP1, CTXN1, BRCA1, PIGW, MTHFD1L, NETO1, PHF10, IKBIP, ESCO2, RPA3, RUMY1, NUSAP1, ARMC6, THOC6, PAQR4, SSRP1, ECT2, ZBTB12, ING1, RAD9A, LONRF1, ENO1, GPRIN1, HMGCS1, CENPO, CHRM2, BRCA2, BHLHE22, TOP2A, LRP3, TMEFF1, MCM5, DGCR8, ACTB, WDR4, RAD51C, ORC6, VCAN, C10orf53, CDCA7L, NGRN, GNB1L, LRIG3, KIF21B, XRCC2, SETSIP, FAT3, TCERG1, FADS1, HNRNPF, RNF4, H3-3B, PPAN, NEIL3, NUP85, CSNK1E, GLRX2, ZNF726, MEX3D, UCK1, PSAT1, SLF1, NTHL1, HNRNPH3, WDR5, DCUN1D4, SS18L2, CHL1, PCGF6, TMPO, UQCC3, FTSJ1, RAD54L, CEP55, MYCN, TPRKB, NME2, U2AF2, LDHB, LONP1, MXD3, CDC25C, ZGRF1, POLD3, F2R, HPF1, ADSS2, ATP1B3, ST6GALNAC6, CUL4A, KIF1C, EIF5A, KNTC1, CHAF1A, LMO4, CHAC2, LOC112694756, GNB4, CCND3, PCLAF, ZBED3, SIAH2, SPC25, IGF2BP1, HAUS3, LOX, CSE1L, TRA2B, TFRC, CYBRD1, PLXNC1, PSMC3, MSH6, MTAP, ZNF92, WDHD1, TPI1, DHX9, ZWINT, EFS, RRM1, REST, ZFTA, TRAF2, SCAF4, CBX3, DBI, SSTR2, CPAP, TIGD5, SLX9, CENPF, ACOT7, MCM7, CCDC137, KIF2C, FJX1, SUPT16H, AURKA, PITHD1, KCNJ8, SLC25A32, PFDN6, DDX11, CDCA4, PWP2, PROSER2, DHX37, SAP30, CENPI, PIF1, H2AZ1, PANK2, SMPD4, IFRD2, NLN, HSPD1, DYNC2I2, POLE, PDF, NAA50, GPR137B, AHSA1, BEND3, RRP12, EED, UNG, THOC3, PHF23, DFFA, DIAPH3, TKT, RFC4, CDH11, SIGMAR1, SPC24, SRSF2, MIS18BP1, BZW1, ARHGAP36, PPP1R14A, U2AF1, NCAPG, GLO1, SLC25A19, ORC1, REEP4, MRPS6, GATAD2A, RBMX, FGFRL1, ASPM, EPOP, MCUB, UTP4, NOS2, MTRR, ADGRB2, PITX1, POC1A, METTL1, HMGN1, C11orf98, SLC29A2, ABCB6, XPO1, TOMM5, CLEC2D, TK2, EXOSC5, PNO1, CITED4, ZNF93, FAIM, CCNA2, NASP, ETV6, XRCC6, IMP3, CCNE2, CENPN, CCT5, PGAM4, AK6, HILPDA, TUBB2B, PSMC5, LBX2, NME1, HES7, AURKB, FASN, H2BC9, TPM4, NUF2, KIF18B, METTL13, TNPO2, ACYP1, ENC1, LAS1L, CHCHD2, TUBA1B, HPDL, SRPK1, TFAP2A, SOX2, YARS1, ERI1, CREB5, POTEE, CEP128, PSMB10, LYAR, GAR1, RFC2, SLC6A9, COQ3, LRP4, TCOF1, CNOT9, HSPE1-MOB4, TUBB2A, TMEM109, KIT, POP7, FKBP4, DLGAP5, NUP107, NPIPA5, TEDC2, POLR1G, SLC1A5, TMSB15A, EMC8, DONSON, CDKN2AIP, HMGN2, PHF5A, PRPS1, DNAJC9, LOC102724159, TBC1D4, PTBP2, LSM6, RANBP1, SQLE, H2AX, CBX2, TYMS, CCT6A, DLK2, NIP7, TSC22D2, MEST, CNDP2, ITGAE, DPYSL2, EIF4A1, HAUS6, KCNG1, SAC3D1, RNPS1, TRMT61A, MCM4, KITLG, TMEM208, PRMT2IP, ZNF273, POLR1E, WSCD1, OBI1, CCND1, UCHL1, LDHA, MAGOHB, DNA2, HECA, EME1, MACROH2A1, UMPS, UBE2S, SERTAD4, CLSPN, DNAJB1, RIDA, KNSTRN, BOLA2, CORO6, DBF4, RNASEH2B, YBX1, CHAC1, DNAAF5, NTMT1, TMEM158, PPIH, PLK1, SLC7A11, RPA2, NUP205, SEMA5A, NR2C2AP, SMC2, MORF4L2, ANLN, HAUS2, TACC3, PPRC1, TIMM10, HDAC2, EIF2B3, PABPC3, CCDC152, RALY, NOC4L, BLM, OAZ1, MIS18A, ESPL1, ZNF850, TRMT1, HRH3, PRIM1, SOX11, G3BP1, RBM39, RUMY4, GPT2, NCAPG2, PFKFB3, CHRDL1, TUBG1, CAMK2N2, HCN4, FEN1, JPT1, HNRNPD, IER5L, TRIP13, MASTL, PUS1, YAP1, PRC1, SSB, LY6E, IFT25, TMEM237, CCT7, SYNCRIP, DEPDC1B, PFN1, CDKN1A, GADD45A, C4orf46, EXOSC4, DYNLT2B, B4GALT2, E2F1, RNASEH2C, NUAK1, TRIAP1, MTFP1, LOC102724594, BYSL, CENPW, CEBPB, SCARB1, RANGAP1, CCNB1, TXNDC5, MEPCE, RBM38, RACGAP1, MIPEP, DPF1, PTP4A1, PPAT, CDC45, PGAM5, CDC7, CHAF1B, DPYSL5, RTN4, FN3KRP, TXN, MYBL1, PDE7A, BCAT1, SLC36A4, NRN1, CENPU, SUV39H1, DNAAF2, PRPF38B, ZNF280C, WDR74, SLX1B, FOXM1, KPNA2, RRP7A, FUOM, ISL1, TK1, LRRC4, SLCO4A1, DHRS2, SLC5A6, PES1, LAMA1, TSEN54, ZNF703, KIF20A, SH3GL2, MELK, AMD1, ALYREF, GTF3A, ZNF492, HIRA, FBXO5, PAICS, DCK, ZNF768, SRM, PAPSS1, DDX3X, BCAP31, SPAG5, PRDX4, RFC1, STIP1, RCOR2, NKAIN1, FGF2, TONSL, CDKN3, HSPE1, IPO4, EPB41L2, SLC7A5, KLHL23, IRX5, DDX19B, PTBP1, SCML1, FZD8, USP1, PPIA, NXPH2, PRDX1, RRS1, TROAP, TRIB2, SUMO3, ENY2, ASF1B, CDCA5, RAD51AP1, ZMYND19, MRPL18, HNRNPM, MRPS34, NDUFAF2, PPM1D, MRPS26, KIFC1, CDK4, CTSC, CKMT1A, RRM2, RELT, DCTPP1, TIMP2, PI4K2B, TP53, CHEK1, CIP2A, BRIP1, SET, STMN1, HDGF, PSRC1, SPINDOC, SMC4, SFXN2, SLC16A1, NT5C3A, PPP1R14B, TMEM97, TEAD2, GK, ARHGAP11A, ALDOA, KIF23, CLUH, ATAD3B, TRAIP, SRRT, HELLS, RBM14-RBM4, WLS, IRX3, BIRC5, NRARP, GABPB1, NAB2, FOSL2, BUB1, POLR3K, UBE2T, NCAPH2, TFAP4, RTTN, USP39, TANC1, RPS27L, RNF152, NUP35, ZNF100, GEN1, PMM2, SNRPD1, ATP1A1, ATF4, HNRNPAB, SLC2A4, PABIR2, SLC4A7, RNF168, BOP1, HAPLN3, URB2, TPX2, HMX1, DSCC1, CD247, PRELID1, TAF1A, RTKN2, SAMD1, PEG10, EXO1, E2F7, SETD1B, SLC29A1, CDC25A, PSMD14, MRM1, CFL1, ABCF2-H2BK1, SLC20A1, KIF24, SLC6A6, SLIRP, DNLZ, UHRF2, SNRPG, PHGDH, CDCA2, CARHSP1, CTPS1, MND1, RAD54B, RITA1, JUNB, MTSS1, PIMREG, KHDRBS1, TBX1, SHCBP1, SLITRK4, SAAL1, NR2F1, GMNN, BEX3, CACYBP, RNF138, EIF4A3, CEP72, MAK16, BUD13, SEH1L, YWHAH, HNRNPH1, UCHL5, EIF4EBP1, BUB3, AKAP12, ZDHHC14, KCNK2, PTX3, NPW, NUCLEOLIN, RFWD3, SLC6A15

Column: 41389_2025_557_MOESM7_ESM.xlsx-Down_1_25fold_p_0_05-Unnamed_1
Genes (126): L3MBTL3, SLITRK4, TBC1D4, CXCR4, XRCC2, PTCHD4, FBL, DNAAF5, MTBP, ATAD5, TEAD2, KIF18B, LOX, IFRD2, BRCA1, AMD1, SETD1B, POLQ, CCDC77, ZNF492, LRP1B, CEP152, KIT, MCM7, MEX3D, CREB5, ZBTB2, RPL22L1, TRIB1, TRIP13, SLC25A32, CBX2, LRIG3, NAB2, RRS1, MYB, NASP, SUPT16H, VCAN, E2F8, BARD1, HMGB3, JUN, GAR1, LPCAT1, BAG1, MAP7D2, NOP58, ADAMTS1, CPAP, PDF, MCM6, CHAF1A, ANP32E, ISL1, WDR5, ATP1A1, PTX3, CCNE1, HPDL, WEE1, PRDM8, MCM10, LY6G5B, SMAD3, MIS18BP1, TFAP4, E2F2, SAP30, YAP1, TSC22D2, PIGW, CCKAR, PPIH, BAZ1A, ZEB2, PEG10, CHRM2, TOMM5, EPB41L2, NEMP1, ORC1, ADAMTS9, LDHA, RND3, JPH1, BAMBI, ZGRF1, TIMM10, LYPD1, CDCA7, RFC3, MTSS1, ZFP36L1, BUD13, NDNF, PTGES3, WDR76, FABP5, TFRC, RAD51AP1, GINS2, TUBB2B, RAD51C, DDN, PGRMC1, PRDM1, PABIR2, SLC6A15, ARHGAP11B, SFXN2, MCM5, TGIF1, RAD51, MRTO4, PAICS, TLE1, ZIC3, REST, KIF15, FJX1, ZNF850, NRARP, TFB2M, INSIG1, TICRR

Column: 41389_2025_557_MOESM7_ESM.xlsx-Down_1_25fold_p_0_05-Unnamed_2
Genes (1083): LOC112694756, SLC7A11, RFLNB, PMM2, BEND3, TNPO2, UQCC3, CDCA8, H3-5, RBM14-RBM4, KHSRP, PROSER2, SRSF3, CEBPB, DPF1, MARCKS, UTP18, FZD8, SSRP1, FGF2, PFDN6, HAUS6, NGDN, GAS1, VASH1, PRELID1, CCDC152, SIX3, NDUFAF8, ELOF1, DCK, HMGB2, NFKBIB, EXOSC5, CDCA4, MIS18A, CEP72, HNRNPD, U2AF2, ADSS2, EIF4EBP1, NUP107, CDR2L, GINS4, BLM, DPYSL5, CHAC1, DBI, DCUN1D4, PDLIM1, FAM156A, DAXX, MTERF3, HMGN2, PBX3, FUOM, TCP1, PLSCR5, CDK4, CSNK1E, RCOR2, KIFC1, SAC3D1, H2AZ1, COQ3, ACTB, TOB2, MACROH2A2, VGF, IGF2BP1, RIDA, KLF15, RFC2, EED, MAZ, SUV39H2, PSMB2, MRM2, FH, TELO2, RRM2, TPM4, CLSPN, RFC4, RNASEH2B, KIF23, TXNDC5, KIF20A, DYNLT2B, MCUB, TUBG1, HNRNPH3, PLAUR, CFL1, PKNOX1, CEBPG, CCNB2, PRAG1, POLD1, SLC29A1, H2AC20, MAT2B, LRRC4, MYCN, DDX21, POLR1E, KIF20B, HDGF, KIF22, F2R, NUP205, MIS12, PSRC1, BZW1, CENPU, KLF16, WDR46, FTSJ1, CENPQ, SLC3A2, LAS1L, LSM6, RRP1B, SIAH2, MIPEP, DHX37, EPOP, CDK1, POLD3, NDOR1, MTFP1, FLRT2, TK1, DDX19B, GABPB1, EME1, TEDC2, GNB4, GTF3C4, BORA, HNRNPF, DUT, PSMD14, RNF152, DSCC1, GAPDH, CDC20, HDAC2, TCOF1, AHSA1, SLC38A5, RNF168, TEX10, DHX9, TMEM109, GADD45A, UHRF1, PHF21B, TIMM21, IDH2, NTMT1, XRCC6, RAN, SINHCAF, B4GALT2, PRDX4, ZNF93, TNFRSF12A, JUND, TMEM158, SMC4, NSD2, CAD, UBE2B, MRPS26, TOE1, COPS3, DPYSL2, TWNK, BEX3, FUBP1, TNFRSF10B, KNSTRN, RBM14, HMGB1, RBL1, LIG1, H3-3B, SLC38A1, TOPBP1, EXOSC4, LYAR, TCF15, CSRP2, FN3KRP, ING1, DAZAP1, TIMM13, MAT2A, GLS, PES1, RASL11B, ZNF280C, ANLN, TCF3, MRPL12, PPAT, PNO1, PCBP1, FBRSL1, ASF1B, YARS1, SHMT2, RACGAP1, MTHFD1L, FANCB, CCNA2, HNRNPAB, HASPIN, ZNF519, SETSIP, SPC25, CKS2, TPI1, LRP4, SKA1, NETO1, STAT5B, IFRD1, EIF5, WDR74, CTNNAL1, TPRKB, CTSC, MSH6, NDC80, SRSF2, EEF1B2, HSPD1, UBALD2, PARPBP, IMP4, SGO1, NDUFS5, TTK, SYNCRIP, YBX3, TIMM23, PRPF38B, MRPL18, EIF5AL1, LRRC59, RCC2, TLNRD1, PUM3, STMN1, TIGD5, SLC2A1, EXO1, KIF18A, FAT3, HSP90AA1, TMEM271, RMI1, CDCA7L, CENPO, NTHL1, GTSE1, NUP155, RNASEH2A, CDR2, C1QBP, TRIM8, CDH11, MCM2, SLC5A6, CBS, DEK, MRPS34, TCEAL7, MRPS6, YBX1, FOSL2, FKBP5, DBF4, CDK2, IGFBP5, MYBBP1A, GNB3, IQGAP3, TMA16, CDKN3, BRD2, ITGAE, ZNF703, ZIK1, PLEKHH2, NOC4L, BUB3, SLC9B1, ZBED3, ARL6IP6, HILPDA, PSMC3IP, SLC1A5, PSMG1, SCARB1, MEX3B, DEPDC1B, NME1, C6orf62, BHLHE22, DNA2, G3BP1, GPR137B, CCNB1IP1, NLN, PA2G4, HNRNPA2B1, NOP56, PRMT2IP, FUS, BCAT1, CCT6A, KCNG1, OAZ1, LBR, PCDH8, CDC25A, HSPA9, RMI2, GABRA5, DONSON, CUL4A, PTTG1, KIF21B, PSMC5, SH3GL2, ARMCX2, CENPF, FANCA, KDM8, ACD, TTF1, ZNF273, POLE3, U2AF1, PRR22, PSMC3, ZNF92, ASNS, EBNA1BP2, PWP2, ATAD2, PPIF, ZFTA, KTI12, DLK2, ACOT7, GEN1, TWIST1, TMPO, ENO1, ZBTB12, CENPN, FBXO5, ALYREF, MELK, CDCA2, NCAPG2, EXOSC9, CCDC137, CAVIN4, BYSL, POTEE, HAND1, CDC25C, SIPA1L2, EXOSC8, SLC25A19, FKBP4, SET, CDC45, LAMA1, PRC1, ZNF768, HMX1, CDKN2AIP, PRIM1, NPTX1, SLC25A10, UCN, IFT25, RABL3, MTFR2, MEST, VRK1, MZT1, POLR1G, SACK1D, RELT, LRP3, MAD2L1, LBH, UCHL5, KPNA3, PGAM1, RTTN, ITPRIPL1, ABHD6, SERPINF1, WSCD1, PHF13, PNN, DGCR8, DNAJC9, ZNF804A, TANC1, TUBB6, POLA2, MTAP, RITA1, SAAL1, BOP1, ZNF730, SCD, NT5C3A, PPM1G, NUDT10, SERTAD4, CHST2, LMNB2, SIVA1, ENC1, GPN3, MBD3, RTN4, STIP1, SEH1L, HIRA, GINS3, WLS, TUBB3, BUB1, MYBL2, CHAF1B, SMPD4, GMNN, CEBPD, TUBB, TMEM237, DNAJB1, TMEFF1, SNRPF, COLEC12, CENPX, TRPC3, CHL1, NXPH2, HK2, TIMP2, AKAP12, KITLG, TMSB15A, HSP90AB1, CEP55, WDR62, AEN, KLHL25, CHEK1, RRP7A, LBX2, PCNA, PPP2R2A, SNRPD1, CYYR1, RRP12, HMGCS1, EIF2S2, CD24, H1-10, NRN1, CDYL, SEMA5A, RAB39A, CDC7, RBM38, ATF3, CCT7, IKBIP, ING2, SNRNP70, POLE2, ADGRB2, COMMD4, DDX3X, PTBP1, SOX2, BOLA2, NDUFAF2, CNOT9, HAUS8, TUBA1B, HMGN1, SRSF10, KLHL23, NME4, TFAM, SRM, TMEM208, FEN1, UHRF2, JUNB, NUSAP1, PAM16, SPATS2L, CPSF4, CORO6, MGME1, HNRNPM, ACYP1, ZDHHC14, PTBP2, FANCG, HAPLN3, XPO1, PLXNC1, SNRPB, UBE2T, PRPS1, SRSF1, HSPA14, ZNF682, BDH1, DDIAS, PFN1, SUMO1, NHLH1, GNB1L, PDZRN4, MCM4, RNF4, SRPK1, SNRPG, PKMYT1, ZNF724, SLC25A5, AUNIP, RRP9, SLF1, CBX6, EMC8, CCNE2, PUSL1, CENPA, TROAP, MTRR, BCAP31, SPDL1, SQLE, RNF138, SLC38A2, RPUSD1, MAK16, RBMX, MORF4L2, GK, TSEN54, TRIB2, PSMB10, JAKMIP1, IPO4, SPAG5, MEPCE, SKA3, DHCR24, PAPSS1, IQCJ-SCHIP1, SLC36A4, DTL, FGFRL1, TUBA1A, IER5L, GPT2, CENPL, EXOSC3, FOXM1, PPAN, CITED4, EEF1AKMT4, EDARADD, NOP16, H2AX, RTKN2, HROB, HADH, ENDOG, TMSB10, WDR43, ZNF530, BTG3, PDCD5, RPA3, CKMT1A, NUP62, RPL39L, RRM1, LOC102724594, NETO2, NCAPD3, HRAS, PDE7A, KNTC1, PSMA7, MRPL17, UNG, GMPS, FGFR2, CAMK2N2, MAGOH, NUDT11, DKC1, TYMS, PRDX6, E2F3, OBI1, ARPIN, PLK4, XPOT, HNRNPL, NEIL3, UBE2S, PHGDH, TOP2A, KIF1C, CACYBP, MROH8, H3-3A, SHCBP1, ST6GALNAC6, TAF1A, DUS3L, HAUS3, FIRRM, NOP14, TEX19, NUAK1, NKAIN4, SAE1, GJC1, DTYMK, HJURP, KIAA0408, ZMYND19, GGCT, CDC6, HELLS, LMNB1, CYBRD1, HNRNPH1, KCNS3, BIRC5, PHF23, KLF4, ILF3, SPINDOC, DYNC2I2, LMO4, TONSL, CENPW, NUCKS1, SNAI2, FADS1, PIMREG, THOC3, INSM1, RAD54B, CBX3, NIP7, NOS2, HUNK, REEP4, HSPE1-MOB4, DSN1, NKAIN1, SLC2A4, UTP4, ZNF367, TRA2B, HPF1, ZNF100, ZIC2, SCML1, CLN6, NPIPA5, NFYB, EIF4A3, PHF10, HCN4, NCAPH2, HNRNPU, MASTL, SUV39H1, KIF5C, ARHGAP11A, PPP1R14A, ARHGDIA, MXRA5, UMPS, HAUS7, PPP1R14B, NAA10, CCND1, ANP32A, POLR3K, SLC16A1, POLA1, CHTF18, C10orf53, XRCC3, MND1, PUS1, PFKP, PSAT1, UCHL1, ESPL1, RBBP7, SLC6A6, DDB2, ENY2, RPA2, SLC6A9, CENPM, HES7, PAQR4, ADRM1, KCNK10, NPM1, PLK2, SIX5, AURKA, NAPRT, DLGAP5, ARHGEF26, SLBP, TPX2, LOC102724159, USP1, ORC6, PMAIP1, CEP128, DPH2, PHLDB2, ALDOA, BRCA2, CENPV, BAX, APEX2, NR2C2AP, CDCA5, HNRNPCL1, DNAAF2, HINT1, CIP2A, TRIM28, LUC7L, PABPC3, RALY, GPRIN1, FAIM, SRSF9, LIN7A, PI4K2B, RAP2B, TFAP2A, CCNB1, DHRS2, DHFR, HSPA1B, C5orf34, USP39, CXCL12, PAK1IP1, EIF2B3, SS18L2, RNASEH2C, RRP1, SNRPA1, DIAPH3, NOLC1, CDKN1A, C11orf24, NAA50, POP7, HAUS2, ABCF2-H2BK1, EDA2R, TERT, PNP, NCAPH, SLC1A3, KIF24, LY6E, CENPK, CHURC1-FNTB, TMEM97, SUMO3, NXT1, MCMBP, ERI1, PHF5A, GPRASP2, KIF4A, C9orf40, CDT1, TOMM40, NUP85, JPT1, DDX11, RFC5, ARF6, BRIP1, SCAF4, RUMY4, FASN, C4orf46, SAMD1, MCM8, PUS7, ID2, MXD3, IER5, THOC6, ZNF726, KIF2C, TRIM65, GNL3, IRX5, HES6, CDK2AP1, TCERG1, AK6, CTU2, GTF3A, XRCC5, GLO1, CNBP, UBE2C, ZWINT, ODC1, E2F7, TKT, CCDC86, PTMA, SRSF7, TEDC1, FIGNL1, SMC2, CORO1C, SERBP1, FDPS, ARPC5L, CENPH, KCNJ8, NNAT, CCND3, ASPM, ENOSF1, GLRX2, BUB1B, NKAIN3, GINS1, INCENP, CENPI, YWHAH, ARMC6, UCK1, KHDRBS1, CKMT1B, NME1-NME2, NR2F1, ILKAP, TBX1, CARHSP1, CHCHD2, DLX5, PITHD1, C11orf98, KLF6, TRIAP1, HECA, PGAM4, RNPS1, PRDX1, TXNRD1, TXN, LONRF1, DFFA, MAPK7, DPYSL4, IRX3, TRMT1, PPIA, RBM39, CHD1, THOP1, BRIX1, SLCO4A1, ATAD3A, POC1B-GALNT4, ARHGAP36, GPM6B, RECQL4, NCAPG, LRR1, MARCKSL1, KCNK2, RFC1, CTPS1, ABCB6, HNRNPDL, GLUL, RFWD3, WDHD1, SF3B6, PIF1, NPW, S1PR3, MRM1, CHORDC1, MCM3, ATAD3B, SRRT, DNMT1, SLC20A1, ZNF738, TUBB4B, E2F1, POLE, METTL1, PLK1, TRAF2, MMS22L, SLX1B, PDSS1, CKAP2L, CYCS, CTXN1, CLUH, CLEC2D, NOL6, PFKFB3, EIF5A, PTP4A1, PABPN1, IMP3, PANK2, NUF2, LPAR3, RANGAP1, PFAS, EZH2, DCTPP1, PGAM5, ESCO2, KPNA2, HSPE1, CCT5, TMSB4X, COQ2, SOX11, LUC7L2, PRPS2, SPC24, ZNF695, SSTR2, SIGMAR1, MIF, SNRPE, PITX1, SLX9, KCTD12, AATF, CD247, RAD54L, SLC4A7, MTHFD1, MTHFD2, SLC7A5, FADS2, IVNS1ABP, POC1A, NME2, FANCD2, HYLS1, EFS, NUDC, LONP1, CNDP2, METTL13, TOP3A, EIF4A1, PAX5, SLIRP, PLEKHO1, FSTL4, SLC29A2, CSE1L, ATF4, FANCI, PPRC1, WDR4, HRH3, VWCE, LRRTM1, DHX15, PCGF6, NUCLEOLIN, RAD9A, TP53, NIF3L1, PPID, RPS29, TFDP1, GRB10, HAUS1, RCC1, MAGOHB, GATAD2A, NGRN, EFHD2, PRIM2, CHAC2, DYNLL2, HNRNPA0, STIL, HPRT1, NHP2, URB2, LDHB, CHRDL1, NET1, MYBL1, PPM1D, RUMY1, ETV6, AURKB, TRAIP, CKB, ECT2, RPS27L, ZNF503, TACC3, H2BC9, PCLAF, NUP35, ZNF66, PDP1, MACROH2A1, RAD18, CCDC85B, CBX1, ACAT2, TK2, TUBB2A, RANBP1, ATP1B3, HSPA8, ERCC6L, TRMT61A, KIF11, SSB, SIX2, HSPH1, DDX39A, TMED1, DNLZ, MKI67, CCNF, CKS1B, OIP5, ENOPH1, DBF4B
